Source: Rummagene, which extracts columns of genes from supplementary tables. Genes are given as human symbols even where the study used another organism, and not in the table's order.

Genes (15): ATM, CDH1, CDKN1A, EGF, EGFR, ERBB2, MDM4, MMP2, MMP9, SNAI1, SRC, TP53, TWIST1, VCL, ZEB1
Column: v1.xml-Table_2-Gene

Paper: PMC13803573
